Paper: PMC3394300
Gene lists read by software from the paper's tables and supplementary files (Rummagene). Names were converted to human gene symbols, whatever the organism studied; row order is not kept.

Column: gks432.pdf-2-19p13_2
Genes (5): RANBP3, FUT5, CAPS, VMAC, NDUFA11
